Paper: PMC10844869
Gene lists read by software from the paper's tables and supplementary files (Rummagene). Names were converted to human gene symbols, whatever the organism studied; row order is not kept.

Column: mmc3.xlsx-chSPOP_interaction_proteins-Unnamed_3
Genes (121): ACTN4, ACTR2, AHCY, ALDOC, ANXA5, ARPC2, ATP5F1B, BMI1, CAPRIN1, CAPZA1, CAVIN1, CCT2, CCT3, CCT4, CCT5, CCT6A, CCT8, CHMP2A, COPB2, CORO1C, CS, CSNK2A1, CSNK2B, CTTN, CUL3, DDX18, DDX5, DSTN, DUSP7, ECHS1, EFTUD2, ENO1, FAU, FN1, G3BP2, GLG1, GOT2, GPI, GSN, H2AZ1, HP1BP3, HSD17B10, HSPA8, HSPD1, HSPH1, IGSF9, ITGB1, KPNA6, KRT7, LASP1, LDHA, LDHB, LIG3, LMNA, MACROH2A1, MDH2, MFGE8, MSN, MVP, MYO1C, NACA, NOP56, NOP58, NPM1, NUDT16L1, P4HA1, P4HB, PABPC1, PAICS, PCNA, PDIA3, PGAM1, PGD, PHB1, PHB2, PKLR, PLS3, PRPF19, PSMD11, PSMD3, PSMD7, PSME3, PTEN, RAB10, RAB7A, RACK1, RAN, RBM4, RC3H2, RPA1, RPL13, RPL30, RPL7, RPS12, RPS23, RPS3, RPS6, RPSA, RUVBL2, SAR1B, SEPTIN2, SERPINH1, SF3B3, SLC25A6, SRSF1, SRSF3, TBL3, TKTL1, TOP1, TPI1, TPM1, TUBA4B, USP14, UTP15, VCL, VCP, VDAC2, VPS4A, VRK1, YWHAB, YWHAG
